Paper: PMC11743796 (part 4 of 5)
Gene lists read by software from the paper's tables and supplementary files (Rummagene). Names were converted to human gene symbols, whatever the organism studied; row order is not kept.

Column: 41420_2025_2295_MOESM5_ESM.xlsx-aged_LPS_BV-2_vs_human_downreg-human
Genes (1564): NSD2, HSP90AB1, PGRMC1, RASSF8, BLTP1, SYT6, MYL12A, ZNFX1, LYSMD3, TGFBR1, TCF20, CCL2, CDC14A, CD2AP, PDE4B, PLEKHF2, GTF2A2, NKX3-1, RIOK1, ING1, YWHAH, EXOC6B, YPEL5, TXNL1, NOL10, ACTR3, CNOT1, LY75, CUL4B, PLA2G4A, FEM1C, ADAM9, TPM4, PPP3CC, OPTN, SMG8, PSMA2, DCUN1D1, PMS2, PANK3, PELI1, ARHGAP21, B3GALNT2, HAPSTR1, MTM1, PAQR5, CPSF3, ARFGAP3, CCDC59, ELL3, ZFAND3, SMC2, RBM22, RUNX3, MFAP1, TMOD1, WBP4, GPRASP1, CYBRD1, PCF11, PLAU, CAMSAP3, TMEM268, NKRF, CDV3, USP12, PIK3C2A, CDYL, ICE1, TFE3, USF3, TSPYL2, TBK1, MPHOSPH10, PHF10, JMJD1C, RAB11FIP2, PTGER4, BRPF3, PCDH12, TUG1, MPP1, ZNF609, HDIP1, KCTD9, FCAR, UBE3A, KLF7, MED13L, MIOS, CHFR, YTHDC2, MAP4K3, WDFY3, ATP6V1B2, TMPPE, LPGAT1, NAB1, TLR2, ZRANB2, JAK1, UBP1, C9orf72, BHLHE41, ATF3, MYNN, FBXO31, TRAM2, RRAGA, NRIP2, UTP20, CSNK1G1, MAPK1, POM121, CKS2, TLR6, CTBP2, ANP32A, SYNJ1, CNTNAP2, UBL3, PLCH1, GPR75, IL13RA1, ZC3H12C, FAM20B, MIDN, MED14, RAPGEF6, SLC7A1, C8orf33, CABYR, PPP2R2A, TDRD7, FPR3, SYNCRIP, ATF1, PIK3CG, MTA2, B3GNT5, ELF1, NKAPL, MAP3K7, SPHK1, SERAC1, NAA30, KLF11, EIF5B, CCL3, GBP2, ZFHX3, LASP1, CPEB2, GLUD2, DNAJA1, RCOR2, ZC3H6, MOB3B, MRO, TAPT1, CAB39L, COG6, PRKAB2, NCOA4, MXRA8, ITPRIPL2, LRRC8D, BMI1, SALL1, BAG3, ATP1A1, ARF6, BTG3, ATP2A2, CWF19L2, NLK, NLRP3, NFKBIE, PLAGL2, DNAJC14, SLC38A2, PNMA8A, SYAP1, CHD2, GLRX5, TEX30, GNAQ, IRAK3, FAM89A, GNB4, ENPP2, PSPC1, MCL1, COP1, ESD, ETF1, PDE3B, KRAS, BCL3, SFT2D3, HOMER2, SCRG1, ATP5F1E, RAB8B, ZCCHC2, MORC1, MSR1, ZDHHC3, NDUFB8, PICALM, FOXO3, ZC3H15, CAPN2, MALT1, ERMP1, TNKS2, CREM, POLR3B, GTF2E2, STYX, EP300, EDEM2, ZNF217, MAN1A2, TOP1, C3orf70, TAF2, CAB39, PIP5K1B, ZNF669, RASSF3, GNAI3, GTPBP4, TIMM23, FAF1, GALNT1, EBAG9, PI4K2A, ZNF318, DDX18, CCNH, AMMECR1L, HBP1, CWC22, RALGAPB, ARRDC4, MLLT1, ETV3, HIVEP3, SNX12, RHOB, BMP2K, NUCKS1, KPNA2, SMURF1, RPF2, RAC1, PRMT3, ZBTB34, SFPQ, WIPF2, CLIP1, P3H2, TAB3, CPD, BPNT2, PUS10, GMEB1, SEMA6D, RALGAPA2, ACSL4, AP2B1, PPARG, ZBED6, GSR, PPP2R5A, LYVE1, WASHC5, ADO, DOCK10, ABI1, LSM3, UBE4A, SLC4A5, GPM6B, WNK3, SLIT2, ESYT2, OLR1, VRK2, CNOT6, APOL6, RLIM, VIRMA, TADA2B, DACT1, CYP4V2, EIF4A2, NR4A3, HNRNPD, PSMD7, USP25, H2AZ2, UBE2Q2, MBNL2, IKZF1, CLINT1, CCR6, PDE8A, ADGRG6, STX12, PDK4, PRKCB, SAP30, ACVR1B, SERPINB8, NREP, AKIRIN1, ATRN, F8A1, HAVCR2, G3BP2, AHCTF1, POGLUT3, TPP2, NCOA5, SLC25A34, RGL2, USP7, PRPF38A, VEZF1, MORC3, FBXL5, ODC1, TLR5, FCHSD2, NBR1, SMARCA5, AQR, SPAG9, PRDM1, HSP90B1, GAN, NFE2L2, CNTLN, LIMS3, OCRL, ZNF268, SAMSN1, PAK1IP1, AEBP2, SAMHD1, SRSF3, AFTPH, ZFP92, USP9X, HIPK1, ZSWIM7, KAT6A, KDM3A, MED26, RYK, CEP170, SIRT5, NUFIP2, PRMT9, ZMYND12, ZNF844, TPT1, IRAK2, STON2, RHEB, CLOCK, ZNF22, YY1AP1, TACC1, GCNA, FGL2, BAHD1, WDR47, RHOQ, MGAT5, KPNA4, GPR18, SOD2, MRFAP1, FAM13B, SETBP1, KMT5B, DNAJA2, NSMCE3, SCAF8, SLC19A3, RAB21, DBT, NOCT, DENND11, PPP4R3B, TAB2, FDX1, CCZ1, SPEN, GCC1, ZNRF2, POMP, MACF1, TRIB1, XBP1, SHOC2, UBE2R2, MMUT, EBLN2, BASP1, ANKRD17, HECTD2, SHISA4, DAPK1, ATPAF1, CEBPD, FBXW11, ZC3H11A, SPTLC3, TMED5, AP4E1, TRIP12, VCL, CCL22, MTX3, GNB1, GNAS, DHX15, SERPINB9, MTMR1, ZEB1, IRF2BP2, INTU, SLAIN1, MED13, DCUN1D3, PLEKHA1, FMNL2, TMEM181, UBE2J2, PPRC1, RTN4, FRS2, SIAH1, TGOLN2, MKRN1, UBL4A, HIC2, FUT5, CD226, PER2, WSB2, DTWD2, BCAS2, PIK3R1, BRAF, PSMA3, LHFPL2, GLS, DDX60, RGPD1, SERINC1, PCBP1, RAP2C, CKAP5, RAB39A, SHTN1, PPTC7, IPO5, ZNF354B, HGSNAT, SGPP1, LCOR, ALG11, RHOA, DHX32, PEA15, PANX2, RPL36AL, IL6ST, TCAF1, MSN, SFMBT1, MMRN1, KLHDC10, FILIP1L, RBM15B, TBC1D23, CHIC1, TENT4A, LACTB, MAT2A, ABCD3, KDM6A, GOLGA8A, ADGRB3, ABCA1, WDR36, OTUD5, SLC15A4, HSD17B6, SLC49A4, TOR1AIP2, UBR5, PHF23, DBI, KIAA0232, NR3C2, SLC39A10, ZNF136, CX3CR1, CRNKL1, RAPGEF2, BCL10, PPP1R15B, PLIN2, KLHL2, ZC3HAV1, PTPN9, ERO1B, CTSZ, MAP2, SLC31A1, SLC24A1, TRIM59, PUM2, ZMIZ1, TRIM23, TMEM87B, BIRC3, CECR2, EIF4E, UBE3C, KLHL25, SELENOP, VCPIP1, SDC3, AZIN1, CRY1, ANKRD13A, PDCD10, ZNF81, BAG4, BICD2, HAT1, SGTB, ZNF41, OTUD1, DYRK1A, OXSR1, SPTY2D1, AMY1A, CDK12, BCCIP, FGFBP3, LONRF1, PHACTR1, AMZ2, TXNDC11, EAF1, TMEM263, PHF14, BCL2A1, PHF13, WSB1, ARHGAP5, SARNP, KLF9, KDM1B, CD80, C2orf69, ZNF649, EIF1B, KIDINS220, MAP2K3, CARNMT1, A2M, SNX18, ZRANB1, MTHFD1L, HBEGF, EIF4B, ZBTB26, SP1, PPP1CC, CCND2, DLEU7, PCGF5, SLC4A1AP, LMBRD2, KLF12, TMEM170A, ME2, LPCAT2, HIF1A, FNIP2, PURB, IFNE, IDI1, ARIH1, NDUFB9, GTF2B, NAF1, GBP3, CTSO, MTREX, MPV17L, UBAP1, ATL2, UTP3, ZMYM6, MOB1B, RAB5B, EID2, CYP2R1, SLC31A2, VAMP3, SMURF2, SMCHD1, ROCK1, YOD1, BMPR1A, CASS4, CCNI, PTPN12, SKIL, LYST, LIMA1, EZR, RBMXL1, EML6, SENP2, BTG2, AGTPBP1, EIF5AL1, IL1RAP, IPO7, CASD1, SGK1, TNFSF8, ARHGAP20, SLC25A30, CKAP4, GABARAPL1, RBM26, IFIT2, ZNF529, GCLM, MYL6, SPRY3, IL10, PNP, LPIN2, KLHDC1, SCUBE3, DYRK2, KCNQ3, CSGALNACT2, CYP51A1, TCEAL4, DYNC1LI1, CH25H, LAMP1, GPBP1, SLC25A33, FAM91A1, PTP4A1, UGCG, MTPN, SCIMP, OTUD4, ZKSCAN2, ALPK3, CCR5, GXYLT1, FCMR, HSD17B12, NFKB2, SPOPL, NUBP1, HNRNPAB, UBE2H, NFKBIZ, NRAS, ATG2B, NKAPD1, ZPR1, CHMP1B, RAPH1, LYN, LIN52, GOLGA5, HINT3, KDM6B, INO80, ABAT, CDC42BPB, ARPC2, ZNF713, SLC25A24, CGNL1, WBP11, SCAF4, STK17B, KPNA3, CREG1, ATP5F1B, SLC30A1, EXT1, SMC5, FHIP2A, TRIB2, ZFX, INKA2, ANTXR1, CYBB, ZNF407, FMR1, YWHAZ, USP13, NIPA2, DIPK1A, MYCBP2, ARCN1, ESYT3, BTBD7, SELENOK, SETD3, MORF4L2, GAB1, ZNF410, JAM3, KIF1B, PALM2AKAP2, RSBN1, ATXN7, RAB32, LIN7C, MAP4K4, SCYL2, PLEKHA3, JAG1, HTRA1, KIFBP, YTHDF1, MMP20, PNO1, TMEM131, FOSL1, ATP7A, RUMY4, FNTA, PDGFB, HS3ST1, MYEF2, SCD, GNA13, KCTD20, DVL3, ANKRD40, STX3, THAP12, PPM1B, GGTA1, TXNDC17, STAG1, SYT11, CANX, SLC22A23, ZFAND5, FEM1B, GAS2L3, SMCR8, ZNF618, MTMR6, LARP1B, TDRKH, MIER3, RIC1, RGL1, AHCYL1, CDK13, SLC44A1, PALS1, SUPT6H, YME1L1, PITPNA, PLEK, ACBD3, WRNIP1, MOSMO, EP400, NUDT6, HSPA8, EPM2A, ANXA1, CSRNP1, YWHAE, C7orf25, ERO1A, AP1G1, TTC21B, ARHGEF9, BCLAF3, MARCKS, CCDC125, ATP1B1, PANX1, RNF19A, RSL24D1, PKN2, IBTK, UTP25, ZBTB11, ABCE1, ILRUN, FEZ2, APAF1, MTMR10, ZNF184, LYZ, HSPA9, CEP120, MSMO1, HCCS, DNTTIP2, WHAMM, NFE2L3, MPHOSPH6, PARP4, RCBTB1, RAB9A, TULP4, NUP153, ZNF280C, GSPT1, TUT7, REL, RNF19B, IL6R, MTNAP1, CD44, KANSL1L, TOPORS, TJP1, SRSF8, WNK1, ARL5B, SMNDC1, SIRT2, ABL2, USP42, RBBP6, NOL7, HOXC4, OSBPL6, MAK16, NOL8, SCML1, TNFAIP3, TIPARP, SIDT1, TBC1D9, LRBA, PSME4, TAF9B, DOP1A, DPH3, PIWIL4, MAGT1, CCL1, KMT5A, CEP350, CD274, TPM3, NOLC1, POFUT2, SEC24B, DDX3X, IGSF11, HDGF, PLIN3, SRFBP1, SGK2, ARFGEF1, EPC2, TAOK1, TRIM34, USO1, ATP11B, CNNM4, RIPK2, RUNX1, HIPK2, RRN3, APP, COPS2, RNF20, MBD2, MLLT11, PABIR1, SORT1, UBASH3B, FASTKD5, LRRK2, POLR2C, SLC71A1, LANCL2, GPRIN3, LMAN1, HS3ST4, WAPL, ACTR2, ST3GAL5, USP14, MAPRE1, TASOR, PPP3CB, CCDC138, UFL1, COPB1, IL1B, POPDC2, ATP1B2, NAPG, CEBPB, HEATR3, EIF4G2, RNF122, LRIG1, ZNF304, TFCP2, SRSF2, VPS54, SEH1L, LIX1L, JOSD2, USP38, ARHGAP18, PARP14, LDLR, RRAGB, GABARAPL2, KIAA0040, ARHGAP32, ARF4, PIK3AP1, DUSP1, RPL35A, TGS1, CHSY1, BTAF1, SNX10, ADPRH, PRPF18, STK17A, BCL2, GSTA4, NFAT5, GSK3B, MAP1LC3B2, NFKBIA, ISG20L2, HMGCR, JAML, ARHGEF12, RNF11, CAPNS1, P2RY12, PDCD2, DYNC2H1, PITPNB, FAM234B, HERPUD2, HACD2, SLC12A6, SEC61G, ECPAS, TOB2, CSDE1, GRAMD1B, SMARCAD1, LCP1, PTPN1, SLC26A2, BAZ1A, GLUD1, KDM7A, FAM53C, UFM1, ZBTB10, PRKX, PMEPA1, LLPH, TPR, TMEM185B, MAMDC2, CCDC7, TRAK1, SNIP1, PREPL, BMS1, PPP2R2D, ARL6IP1, STK38, C17orf107, CCL4L2, ZNF841, C1orf198, STK35, AMD1, CLCN5, SMG7, NEMP1, TIMM17A, KLF3, ACVR1, ERG28, TMOD2, PTPDC1, HIVEP1, MAPRE2, PAFAH1B1, HNRNPA1L2, C3orf62, ILF2, ZWILCH, TMX4, USPL1, SDCBP, ZMAT3, NBPF15, LRRC58, FLT1, EGR2, IDS, MAPK9, KHDRBS1, RLF, PPP3R2, C3AR1, RAB12, MEPCE, UBE2Z, GPCPD1, ZNF432, MEX3C, CA8, UTP14C, SMARCA1, DDX47, STIMATE, TTPAL, CCNL1, NET1, TMEM108, NOP14, NCKAP5, RNASE2, SESN3, ZXDC, DNAJC21, USP51, DIS3, KDM5B, CSE1L, VPS4B, DNMBP, PLAUR, ATF2, FGFR1, NFYA, JAM2, ARL2BP, KLHL11, ACBD4, CDC5L, MYOF, ABRAXAS2, PRDM4, POLR3F, EFR3A, AGFG1, DOCK7, PPP4R2, ABCC4, NIN, ITGB3, MFN1, HIVEP2, DHX36, RPL23, GOPC, HSPA5, POPDC1, ZBTB7A, FOSL2, ENC1, DDX20, CHST11, PAPOLA, SAV1, DDX1, TMEM170B, TNIK, CHUK, SOCS5, LYRM9, H2AZ1, SSRP1, ZNF711, ATP13A3, SLC23A2, EMB, RANBP2, RABGEF1, CTNNB1, SLC71A2, CEP20, CCNJ, TP53INP2, DIAPH2, TXN, FDX2, FKTN, ATP2A3, OTULIN, MXRA7, CDC14B, PATL1, HIPK4, STT3B, SRSF9, CSNK2A2, CCNK, RILPL2, MSL2, HSPA13, MAP2K1, PIP4P1, SAMD9, TRIM44, MOB1A, KCMF1, IGSF10, KLHL29, PPP2CB, MAP2K4, HSPD1, ZNF92, SENP5, SPRY2, GOLPH3, PRDM2, STX11, AHNAK, SLC25A32, RTL6, DUSP2, SLC25A44, SWT1, ANOS1, ERBIN, UBE2J1, ZNF641, PABPC4, IDI2, PID1, MMGT1, ZXDB, ARPP19, JRKL, PRELID3B, CDC42SE2, UBE2E1, SLC35D1, ST6GAL1, ITGA9, ADAMTS4, PLEKHA2, FAM8A1, PDE12, CPEB4, PPP2R5E, ZNF207, TASL, SLC36A4, TGIF1, ZFP91, ARHGAP35, OXCT1, ITSN1, XPO4, DOCK11, DICER1, TMOD3, KIF5B, TLR3, HEATR1, EPSTI1, INSIG1, NFKB1, STAM2, HNRNPU, CDCP1, PEX6, RGPD3, RNF115, BACH1, NTRK2, LACC1, NETO2, GNA14, HERC5, COQ10B, APBA1, TBC1D20, ASB7, TREM1, GTF3C5, GASK1B, METAP1, ADNP2, LRRC8B, SRGN, TOMM70, PRPS1, DNAJC10, CNOT4, GRID2, CTPS2, ZNF518B, EPB41L4A, EGR1, GTF2A1, LCP2, RGPD2, SIRT1, INTS6, DSCAM, ZDBF2, BTG4, SNX30, PPP2CA, HECA, TFRC, COG3, MED1, NMD3, HSP90AA1, ATP8A1, YBX2, URB2, PGM2, RPSA2, ECD, MAML3, TCFL5, SBDS, SF3B6, LIMS1, TSC22D2, ZNF281, ZBTB41, ITPRIP, ZNF14, FBXO11, MIMS2, RC3H1, SPRY1, NBEA, NLRP4, PPP1R2B, ZBTB6, TM9SF3, PTGS2, CD63, LRP12, PSMD12, CCL4, SH2B3, ZNF326, RASA2, SPRED1, MTURN, DUSP11, CDS1, SIAH2, ATF4, DHRS9, FYTTD1, RYBP, YTHDF3, ARID5B, KLHL8, ANXA5, DNAJA4, KCTD3, CCDC47, CSRNP2, WASL, CRK, YWHAG, XRN2, SGCB, ZNF267, PHLDA1, MAPKAP1, CAPRIN1, GALNT4, FUT4, OTUD3, KCTD12, FBXO30, LEMD3, SWAP70, MRPS17, PTPN11, CBX1, IER5, MAP3K2, CDKN1A, CBL, SCYL3, CHRAC1, YWHAQ, F8A2, PANK2, CYP2U1, TENT4B, RGPD4, CUL1, C5AR1, RRAGC, B4GALT2, KLF6, APLP2, RNASE1, ICOSLG, SPRED2, AFF4, SCD5, HSPH1, COX7B, KCNK13, NME2, PHLPP1, TTC1, MAPKAPK2, ARHGEF3, REST, DUSP14, CCRL2, PNRC1, YBX1, BRAP, PEAK1, MIMS1, PAIP2B, IFIH1, LEAP2, AKAP12, SIAH3, ZNF185, PHLDA2, HEXIM1, RBBP8, GPATCH2, CHD1, TAF5L, ZMYND11, HSPA4, DYNLT3, ZBTB43, UHMK1, BLTP3B, HIPK3, UBR3, C4orf33, RNF141, PTP4A2, PELI2, SLC60A2, MAP1LC3B, DTX3L, MID1IP1, TMEM167B, LATS2, SLC30A6, ENPP1, BAG5, DSEL, HAVCR1, MEIOB, LMO3, GOLGB1, DIAPH3, ATP13A4, UQCRH, ETV4, SELENON, AKAP17A, TRAF6, ZDHHC2, EIF3J, LRCH1, RPL30, CCDC28A, ZNF614, PAK2, SLC25A40, BRIX1, MPEG1, ROCK2, MAN1A1, MRC2, EXOSC6, RASGEF1B, PIGA, SLC41A1, FUT1, RAB13, PTPN13, MCC, IRAG1, NUS1, MEGF9, PRKCA, DDX21, CLTC, GALNT7, FIRRM, LRRC59, COL8A2, FBXO33, TMEM14A, KPNA5, KCTD13, LTBP2, AFDN, TNFRSF10D, HTATSF1, PDZD8, RBM27, TATDN2, UBE2A, MYO6, IKZF5, ALDH5A1, SLC25A25, NRBF2, CPEB3, LPAR1, SAMD8, SCRN1, NDEL1, IRGQ, ELL2, XRCC5, ADAM17, CCNT1, IPPK, AKIRIN2, USP53, ZNF331, PTPRJ, GPR107, CITED2, FNIP1, CASP10, N4BP1, USP16, USP6NL, HNRNPUL2, ANKH, CDC73, ETS2, PDS5A, RAB1A, ATP1B3, DKC1, EDEM1, SATB1, CYRIA, SNAPC1, PRNP, MTMR2, NRP2, PDGFC, ELF4, PABPC3, USP24, SRSF6, SLC1A4, PIM3, CPSF2, LAMP2, NFIL3, RAP1A, PPP4R3A, WTAP, GMCL1, RNF38, PDZD9, QSOX2, HOMER1, TMEM41B, STX6, B3GNT6, VPS26A, ISOC1, RASSF4, LONRF2, TGFBR3, LZIC, NUP58, JUND, CNOT6L, SEC24A, ZDHHC21, PDGFA, GFPT1, RAB22A, PTPRM, GM2A, PFDN2, NRIP3, ENSA, SERTAD1, RIT1, GEMIN5, SQLE, NUCLEOLIN, COPB2, EIF4A3, JUN, INSIG2, SOS2, CAP1, TMSB15B, DBR1, DSN1, REEP3, MACO1, ZSWIM6, PPP3R1, KBTBD8, ATP11C, RAD23B, NCOA7, APLF, MTMR12, HAUS6, VNN1, ADA2, EPC1, ST6GALNAC3, EIF3A, GRK3, STK32B, OBI1
